Paper: PMC11050392
Gene lists read by software from the paper's tables and supplementary files (Rummagene). Names were converted to human gene symbols, whatever the organism studied; row order is not kept.

Column: genes-15-00521.nxml-Table_1-Gene
Genes (25): NAT2, CYP3A5, CYP2D6, RYR1, CYP2C19, UGT1A1, CYP2C9, G6PD, CACNA1S, VKORC1, UGT2B15, DPYD, IFNL3, CYP3A4, TPMT, GSTP1, CYP2C8, UGT1A4, SLCO1B1, CYP2B6, CYP4F2, GSTM1, NAT1, CFTR, NUDT15
